Paper: PMC12213876
Source: Rummagene, which extracts columns of genes from supplementary tables. Genes are given as human symbols even where the study used another organism, and not in the table's order.

Column: fphar-16-1574141.nxml--Target
Genes (5): APOD IRF4 LTF MMP8 IL6
